Paper: PMC11244912 (part 1 of 2)
Gene lists read by software from the paper's tables and supplementary files (Rummagene). Names were converted to human gene symbols, whatever the organism studied; row order is not kept.

Column: media-3.xlsx-Sheet2-Low_dose_tamoxifen_prefentially_repressed_genes
Genes (188): JAK2 MAP3K1 PPP1R3B ALG3 PSMC3IP PLOD2 CLN6 IGF1R TFRC ATP13A3 VEPH1 IL17RB NXPH3 ULBP1 SLC16A1 WDR75 DYRK3 PDE3B IRX2 IL6ST ELOVL2 FMN1 RPN2 BRIP1 SLC26A2 ZGRF1 NFXL1 TGIF2 ARMCX3 AFF3 SHMT2 A4GALT KAZN QSER1 VKORC1 ASNS RERG ATAD5 ETNK2 HSPA13 HEY2 CDC42EP2 AMFR CCDC15 ALG8 MSH6 PXK RBMXL1 ESCO2 DGKH ALG9 CALHM2 RPS24 SLC7A1 GPR68 TAF1D MITF CTPS1 NRIP1 FAM216A TXLNG IFNAR2 PDCD4 NDUFAF2 TMPRSS3 SPC25 HAUS1 SKA3 MTMR7 PGR FAM111B ADCY3 RBM24 RAB30 PKMYT1 TIAM1 ADCY9 FKBPL NME1 U2SURP IGFBP4 CAP2 SLC1A4 SIAH2 SLC19A2 SLC37A3 FKBP4 MPPED2 TPBG CHRNA5 ACAD9 NEIL3 SLC22A5 SFMBT1 USP35 BDP1 TMED8 CMSS1 C1orf226 SLC1A1 SQLE CHSY1 CENPC TFF1 MED13L C5AR2 STC2 MAN1A1 PYCR1 PPIF MYB C1QTNF6 DDIAS PRDX4 STK32C CTSD IPO4 TPD52L1 TET2 ARTN MBOAT1 MANF FBLN7 KCNK5 PKIB GLA RAI14 ARMCX2 MICB ZNF703 OSTC SLC39A6 THSD4 SFXN2 ELP3 DDX10 USP31 CD320 SLITRK4 AMMECR1 KCTD21 GAB2 C1R HIVEP3 TFF3 MASTL MYOF CCNT1 SLC7A11 SPOCD1 CXCL12 LRP8 XXYLT1 KCNK2 SLC38A2 ASB13 TIFA HSP90B1 MIS18BP1 PRSS23 E2F6 DHCR7 GPR19 MT-ND6 ATP11C CCP110 APOD ADAMTS1 ANKRD36B SMARCAD1 SDC2 SLC39A8 PLCE1 OLFML3 ZBTB40 ATP13A2 PIK3R1 SERPINA3 AASDH RET PDZK1 NECAB2 NUP88 GREB1 TSPAN6 E2F8 CAMSAP2 GART

Column: media-3.xlsx-Sheet2-High_dose_tamoxifen_prefentially_repressed_genes
Genes (167): RIPK4 ST3GAL1 RND1 RGS2 ZNF329 CHRD HECTD4 CLIP2 TRIB1 MB ADIPOR2 CLCF1 SLIT1 TRPV4 ECHDC2 SLC25A4 SYNM TGFB2 PAWR TRPV6 PRRT3 FOXO1 NANOS1 TUFT1 ELF3 ID3 PXYLP1 RORC EPHB3 ZG16B SLC9D1 N4BP3 CSRNP1 NUDT16L1 RABEP2 KRT7 CGN PALM3 SOCS2 C12orf76 NEBL SLC16A14 TNFAIP3 PKIG MVB12A PPP1R7 SKIL CMTM8 MB21D2 EYA2 TM4SF1 ELAC1 MKNK2 GSTA4 HIC2 RFX5 APOLD1 SLC25A20 HDAC5 SHISA2 CEACAM6 IL18 HES1 SIPA1 DHRS1 EPS8L1 IER3 USP2 CACFD1 CARD14 HEY1 ZSCAN18 LRP1 GYG2 CCDC159 ABCC5 MISP PARVA SELENBP1 CDKN2B CFD IFT20 PCTP IL11RA FAM228B HSBP1L1 COL5A1 GALNT10 JUNB BCL9L HSPA2 EFEMP1 TRIL ATP8A2 PLEKHF2 CYP1A1 MMD FA2H TSPAN1 ADAP1 CABLES1 SYTL2 DLX2 FZD2 BCAS1 RTN2 TPST1 EFNA1 SGSM3 SERTAD3 PLEKHF1 TCEA2 FAM43A GAS2L1 CDK18 MBOAT2 FFAR2 IRF2BPL TFAP2A ZNF750 TPD52 OLFML2A RALB NPNT MTERF4 HELZ2 ABLIM1 ENC1 RHBG SRCIN1 SLC16A5 EDN2 WNT5A SMIM5 RAP1GAP CTSO SMAP1 CYP4B1 SIK1 KRT10 HOXC13 ARRDC4 BMF INHBB ASB9 KRT80 PTMS LXN SHISA9 ID1 TRIB2 NLRX1 PPL ZNF155 INPP5J EPN3 DRC10 LYRM9 OAS1 ANXA3 SH3BP4 NHSL2 FAM110B RGP1 TCF7L2 SPIRE2 LRP11

Column: media-3.xlsx-Sheet2-Up_genes_in_TamR_within_top_10_and_consistent_in_at_least_40_comaparisons
Genes (107): CSRP1 SLC27A2 KRT23 SH3BGRL ZNF597 COL4A3 PROS1 PRKCA MUCL1 MAFB L1CAM CD36 SNRPN ACSL1 AGR2 CYP1B1 LRP12 DEGS1 PON3 SLC18B1 S100A8 PGM2L1 OTULINL RGL1 NOVA1 SLITRK6 RIMS2 COL4A4 PRSS16 GBP1 CACNG4 F3 TMEM47 ELL2 CCN2 PDGFC CSGALNACT1 ABCC3 CP ARMCX2 VWDE LYPD6B CAPN8 SPRY4 EFNB2 CPNE4 LIMCH1 TOX3 CRABP2 TNFRSF21 EPHA4 CHN2 ETV5 LYN SEMA6D JAG1 RND3 DMD EPAS1 PLEKHH2 CASP4 OAS1 HHIPL2 GRN RAB32 HMGN5 KRT13 SELL SATB1 EPHA7 H2AC19 VIPR1 SPINK4 MAN2A1 WLS PRKD1 EPB41L2 BHLHE40 GPR37 GEM H2BC7 ITGB6 GABBR2 ERI3 ARHGAP26 LAMB3 MTCL1 QSOX1 DLX2 TMTC1 ANXA9 AASS DUSP6 CA2 ANOS1 SLC16A2 LAMA3 S100A9 H3C10 EIF3I GXYLT2 SOX2 NRP1 FGF13 TGFBR3 DPYD PMEPA1

Column: media-3.xlsx-Sheet2-Down_genes_in_TamR_within_top_10_and_consistent_in_at_least_40_comaparisons
Genes (99): MYBL1 SLC27A6 SCUBE2 GREB1 CSTA KIF12 SUSD3 AMOTL1 PLBD1 PGR CISH SH3BGRL2 CA12 TFF3 GFRA1 FREM2 GNB4 FAM3B GPR68 EFHD1 GULP1 NCAM2 S100A4 PLEKHG4 PSTPIP2 MAN1A1 AMBP C12orf75 CXCL12 KCNJ8 STC1 SLC24A3 BRINP3 KITLG PVALB PLXDC2 TSPAN5 IGF1R CXCR4 SERPINA5 ELOVL2 NPY1R RAMP1 TNFRSF11B DLC1 MPPED2 FBN2 ETNK2 SHTN1 RCN1 NPY5R ABCG1 STARD13 SLC1A2 BCL2 ST8SIA4 DACH1 FGFBP2 NOD2 SLC26A2 RBM24 ADAMTS19 ACSS1 PTGES SOX9 EFS MUC1 RERG COL12A1 KCNJ3 SECTM1 BFSP2 TM4SF1 PXDN KCNK5 MALRD1 PDLIM3 TFF1 SIAH2 IL20 SYT1 NMU FCMR PCDH19 S100A6 ERBB4 PI15 ACOX2 SLITRK4 SCNN1B GJA1 SOX3 TMPRSS3 PPM1K IL24 RIPOR3 MYOF LIN7A TRPC6

Column: media-3.xlsx-Sheet2-Up_genes_in_ESR1_mutant_within_top_10_and_consistent_in_at_least_40_comaparisons
Genes (60): ARTN DLC1 NPY1R RND2 SUSD3 KCNF1 PGR SERPINA1 MGP IGSF1 PDZK1 INSYN1 KLHDC7B ADRA2A KRT17 C5AR2 RERG RBM24 FGFBP2 CHST8 SLC22A31 PGLYRP2 CDSN TMTC1 SYT13 KRT16 HSPB8 OLFML3 NPY5R ADORA1 CXCL12 DIRAS1 SLC47A1 SERPING1 BFSP2 STUM APOL1 SNCB FOLR1 KCNH1 EGR3 PDLIM3 CCDC74B GRIK3 GJA1 IGFBP6 SDK2 APOE COL3A1 DDX60 FCMR NUPR1 SLC46A2 SMTNL2 NKAIN1 BATF2 TGM2 CD22 AREG GULP1

Column: media-3.xlsx-Sheet2-Down_genes_in_ESR1_mutant_within_top_10_and_consistent_in_at_least_40_comaparisons
Genes (59): NDST4 PLXNA2 ST3GAL5 CAPN8 BRINP3 IGFBP3 VTCN1 GPR78 CAMK2N1 MUCL1 KRT40 KRT4 SASH1 MPZL2 SEMA5A AMTN KRT81 KRTAP3-1 HCAR1 IGFL1 NRP2 CEACAM6 KRT85 LIN7A GRHL3 KRT86 MAB21L4 RNF128 TM4SF18 TNFRSF11B KRT7 BCAS1 HOPX ATP8A1 VGLL1 CEMIP WNT11 FSTL4 UPK3A MAPK4 TDRD9 AQP3 TM4SF1 VAT1L MUC16 IGFBP5 PSCA TRIM29 NTN4 LRRC15 SEMA6D SLC16A5 S100P PLLP RASD1 RUNX1T1 MUC1 PCDH7 UPK1A

Column: media-3.xlsx-Sheet2-Up_genes_in_LTED_within_top_10_and_consistent_in_at_least_40_comaparisons
Genes (64): FBP1 PERP OAS1 CEACAM5 GJB5 ERBB2 MYO1B CBLN2 GASK1B CEACAM6 CMPK2 OAS2 NDRG1 BHLHE41 PGLYRP4 ALDH1A3 EMP1 CRISP3 CRYM SRARP BAMBI EGLN3 UGT2B15 SYBU LCN2 GBP2 CPE OAS3 STEAP1 ATP10B BEND7 NUPR1 NBEA CLCA2 ABCA1 CTSO CD163L1 ATP6V0A4 FGFR4 HMGCS2 HES1 CYFIP2 CPED1 SPINK8 MYCN PMP22 ANXA1 SPRY1 DAPP1 CCL28 BMPR1B NRP1 LRRC31 ARHGDIB CYP4Z1 PCED1B GPNMB BCL11A SACK1A CRISP2 CPA4 NTN4 BCAS1 CHRM1

Column: media-3.xlsx-Sheet2-Down_genes_in_LTED_within_top_10_and_consistent_in_at_least_40_comaparisons
Genes (48): CHD5 KLF9 MYC GRIK3 DIO1 MBOAT1 CHGA ADAMTS1 OLFM1 INSYN1 GREB1 IGFBP4 OTULINL KCNH1 NECAB2 JAK1 PLCL1 ACOX2 BCL2 PFKFB3 GATA4 LIN7A HEY2 CTSC OLFML2A IRS1 MGP INHBE CRIP3 DOK7 MAPT PDZK1 CCDC85A IGFBP5 PGR ABCC11 LURAP1 HSPB8 AGR3 TENM3 NKAIN1 FZD7 HERC5 OSGIN1 KCTD6 CA12 GAS6 INSM1

Column: media-3.xlsx-Sheet2-TamR_Bidirectional_genes
Genes (110): SERPINA1 TAPBP SLC7A2 OAS3 FRK LRRC42 NUPR1 LRP1B KYNU NPNT PIR LGALS3BP PAPSS2 GSTM3 GPER1 P2RY6 EPHA4 PTGES STC1 FBP1 TMTC1 PARP10 CLSTN2 BAMBI TRIM38 HSPB8 S100A6 KRT13 IFT25 MT2A KRT86 BST2 IRF7 SLC7A11 AREG QPRT ISG15 OGFRL1 PLAAT4 B3GALT5 CEACAM6 MGP OAS2 HK2 B3GNT3 KITLG TFF3 GBP2 RPRM HOXB6 SAT1 ATXN1 SLC7A8 DUSP4 TEX14 L1CAM IFIT1 MMP13 DDX60 CA12 IFIH1 SOX9 EDN1 ADGRL2 ARMCX1 TRIL SAMD9 ERRFI1 SETBP1 CKB SACK1B SHISA2 APOD SCUBE2 GALNT12 AMIGO2 PSMB9 ANXA3 IFITM3 IFI27 ABLIM3 THSD4 MT1X OAS1 ELAPOR2 HERC6 TENM3 CRABP1 IFITM1 NDRG1 UBE2L6 SULF1 RNF145 VTCN1 SYNPO2 KIF13B KCNK2 CRABP2 PRKAR2B IFI35 ST6GALNAC4 NR2F1 GUCY1A2 CCNA2 MGLL HSH2D S100A8 PCDH7 SMARCA1 ANG

Column: media-3.xlsx-Sheet2-MUT_Bidirectional_genes
Genes (138): TSPAN4 PLEKHS1 KRT16 WNT11 APOD MAP2K6 SLPI HERC5 TSKU SCIN IFI44 NUPR1 P2RY6 COL4A6 CREB3L1 CCL5 KRT17 SPINK5 OASL STEAP4 IL15 CEACAM6 IFIT2 CLIP4 TMPRSS4 PTGES SAMD9 BST2 MSMB GDF15 WNT10B PSMB8 PCDH9 CXXC4 RBP7 SERPINA5 MTCL1 ANXA3 DUSP5 PRRX2 RSAD2 PSMB9 DUSP4 IVL IFIT1 GOLM1 PHLDB2 PARM1 HSPA6 KCNMA1 ACTG2 VIM SLC14A1 MUC3A LHX1 RASGRP1 PIK3C2G S100A2 SHH TGFBI ABCC2 GLRA3 MFAP2 TYRP1 BMP7 CGA CDSN MPPED2 GFRA1 OAS1 SULF1 SLC6A14 COL5A1 DAPK1 ATP6V0A4 MAN1A1 SEMA3B SELENOP S100A8 GUCY1A2 PARP10 MMP16 EHD2 BCAT1 CAVIN1 KRT81 DHX58 OAS2 GPX2 SERPINE1 SHISA2 CD36 AGR2 GPNMB UGT2B15 IFIT3 TENT5C NFASC UBA7 ZBTB7C DAPP1 APOL3 RTN1 CTNND2 DHRS2 CFB SNCG HPGD RGS2 BANK1 GHR FGD3 CLEC7A DDX60 PGM5 SYNPO2 NAALADL2 SLCO2A1 KLK11 S100A4 KLK10 ST8SIA4 GBP1 SOCS3 KCNK5 NTRK2 TFPI PLA2G3 ATP8A2 S100A9 LAMP3 ARC PLAC8 PKIA IFI27 PPM1K IFI6 APOL6

Column: media-3.xlsx-Sheet2-LTED_Bidirectional_genes
Genes (67): PARP8 C3orf52 KCNC1 HECW2 ADAMTS1 CHI3L2 IGDCC3 NBL1 ITGAL NIBAN1 IFI27 ANXA1 LMO3 HES1 ARSJ GOLGA7B IFITM3 LIMCH1 LGI1 ISG20 ATP8A2 GLDC HSPB8 DAB2 GPAT3 PKIB L1CAM NDRG1 ITGA5 FGF12 APOD NMU DEPTOR CD44 OAS1 MX1 LEF1 CALCR AUTS2 ERBB2 GULP1 LCN2 CERK HERC5 OAS3 TMEM64 PIK3C2G CLIP4 CCL5 MMP16 CXCR4 EPHB2 NRCAM IFIT1 GOLM1 MBP MALL GPNMB KREMEN2 IFI44 CA8 GDF15 HOPX BST2 MAP2 ABLIM3 AZGP1

Column: media-3.xlsx-Sheet2-ESR1_mutation_de_novo
Genes (84): VAT1 RHCG GPC3 MRC2 ABCG2 SEMA5A NR4A3 ASTN2 MAP1B SAMD12 CASS4 PPP1R3E NOS3 SLC5A6 ARHGEF25 RFTN1 MUC16 APOE RND2 TTYH3 FOLR1 NRP2 KCNH2 TMEM165 HLF THEMIS2 FSTL4 SERPINE2 MPP2 ACSL4 BACE1 MUC1 ZNF423 F2R RIPPLY3 IKZF3 PYCARD HOGA1 JCAD LAT2 SERPING1 SYCE2 CNTFR DOCK5 MFGE8 FBXO17 FAT1 SLC9A2 NFIA TNXB SLC6A8 MMRN2 ADAP2 ROBO3 ME3 FAM171A1 CFAP44 CABYR RASGRP2 IGFBP5 CRLF1 SOCS1 SEPTIN8 ONECUT1 RYR1 IGFBP6 SEPTIN6 DRAXIN REEP2 BZW2 PKP1 SNCAIP NXN VDR TUBB4A PTGER2 DMTN LGALS3 UPK3A RIN3 MBNL3 NEURL1B PDE8A MAPK4

Column: media-3.xlsx-Sheet2-ESR1_mutation_E2_Co-UP
Genes (77): ADRA2A TUBB2B GRIK3 NTN1 PNPLA3 KCNK6 MGP AREG RAB31 SYNE3 HDAC11 NKAIN1 SIAH2 CA12 SLC7A5 SOX3 OSGIN1 NPY5R RAPGEFL1 PLIN5 FHL2 NCS1 EGR3 ADK NOD2 SLITRK4 PDZK1 TMEM52 FCMR GPR68 TPRG1 PRSS23 PDLIM3 RAB37 CA8 ARTN PGR HOMER3 IGFBP4 TRIM47 ADORA1 ADA ADCY9 NXPH3 SEMA3G AMZ1 MAT1A ARHGEF28 PPP2R2C BFSP2 SEC14L2 ELOVL2 CELSR2 NEIL2 RIMS4 NPY1R MYBL1 SPOCD1 CISH CARD10 SEPTIN5 GAS6 PMAIP1 NBL1 PPM1E TMEM229B KLF10 CCDC74B RERG UBE2S SGK3 SLC47A1 RBM24 C5AR2 GREB1 KNSTRN SGK1

Column: media-3.xlsx-Sheet2-ESR1_mutation_E2_Co-Down
Genes (112): MYO1B LYPD6B SGCG LMO3 ERMP1 IL1R1 RNF43 MISP PBLD KRT86 EGLN3 SOX2 TNS3 RPRM ARL4A TTC9 BCAS1 TACSTD2 KLHL24 CAB39 ARID5B LIPH PPT1 LHFPL2 TMEM45B BTG1 SH2D4A EPB41L4A KIFC3 NDRG1 LIMCH1 ABLIM3 NR3C1 MBOAT2 TSPAN1 BAMBI MARCKS INSIG2 CYP4B1 ENC1 FAM13A CREB3L4 CDC50A MB DDIT4 EPS8L1 ACOX1 KIAA1217 FAM110C GRHL3 CAPN13 CD55 RAB3D SLC16A5 KRT7 HOPX CDKL5 S1PR3 BASP1 SPRY1 RAB27B NUDT7 FAM107B KLHDC7A SLC2A10 SQOR IGDCC3 COMT NPHP3 HILPDA TSPAN12 PSD4 CITED2 BCAR3 PPL TNFRSF11B TRAM2 RAB20 DOCK11 CREBRF CAPN9 TM4SF1 EFEMP1 NECTIN4 ATP8A1 ATP2B1 VGLL1 PPFIBP2 PIK3IP1 KRT81 CAMK2N1 RNF144B ZNF704 UPK1A VEGFC LIN7A GALNT10 FUT9 FNBP1L ANKMY2 VTCN1 RNF39 RND3 PROM2 IGFBP3 PRKCH LIMA1 RIN2 PCDH1 NTN4 HCAR1 CXCR4

Column: media-3.xlsx-Sheet2-Y537S_unique_genes
Genes (342): QRICH2 ELK3 EEF1AKMT4-ECE2 ADGRD1 TMEM253 RPL30 CAMK1D VTN TACR2 CA11 ABCA4 GABARAPL2 UBL4A ABTB1 GJB2 PTGR3 PKHD1 TSPAN2 FOXD4L1 ZNF19 SERPINB1 FAM162A SIGLEC15 JAGN1 PHACTR1 EIF4A2 CDC42EP2 ZBTB7C TNFRSF19 LNP1 TMEM45A EMP3 ARID5A RIBC2 SLC13A3 FBLN1 RPL3 MCF2L2 OAS1 DGLUCY MTFP1 NIPSNAP2 PPP1R14D DHRS3 PPP1R2B EPHB2 RPL18A SSC5D C3orf52 MACROH2A2 QRFP RALGAPA2 SIX4 HIGD1A PABPC1 CALML5 ETV5 ATOH8 RBFOX3 MYEOV PDE9A MACROD1 MUC20 C1orf210 TMEM107 STAT4 HHAT SYT3 CD8A RHEBL1 SLC44A4 IKBIP GPR87 PYGM IFNGR1 PRRG1 ZNF358 RPL22L1 PTPRS SFR1 KRT81 SACK1E DEPP1 EGFL7 FBXO32 PTGS1 GPAT2 SOX9 NUDT7 KAT2B OTULINL S100P TMSB4X CBX3 HLA-DRB1 MDH1 BHLHE41 CASP14 ANKRD36C MPIG6B ZNF559 H1-3 LAGE3 C1QTNF6 SPMIP1 FBXO8 FAHD2A CYP27B1 ADGRB2 TFF3 SLC2A10 CENPV PRRT3 FAM3A HOXA5 PLEKHA5 PRRX2 PRR15 CYB5R2 SEMA5A CEACAM5 GDPD3 FZD8 WIPF1 UBALD2 HCAR2 ACP3 NFE2L3 RACK1 AGPAT2 SIRPA CNIH1 LUM COX7B IMPG2 ACKR2 EDIL3 C6orf141 HLA-DRB5 FOXO1 C1QL3 PHETA2 TCP11L2 SDK1 MRRF NRTN ACTL8 DCDC1 TOR2A C1QTNF12 C12orf57 FXYD3 MYO7A DIPK1B TMPRSS2 MCMDC2 SELL MAP7D2 C4orf36 ZNF365 CACFD1 SDR16C5 CFAP263 TFF1 LGMN RPL7A GUCY1A2 KCNN2 FAM194C LAMB3 WNT5A NPAS3 GSTA4 CMC4 BNIPL IGFL1 FEZ1 SGCG GLS2 GRAMD1C TENM4 LRRC75A TGFA ZMAT4 TMPRSS11E C1orf226 RPS3A SLC41A3 QSOX1 PLXNA2 HOXA3 TTC16 FRMD6 HLA-DQB1 ST8SIA6 ADSS1 TMC5 RASSF4 SLC25A45 PRMT3 MAP3K8 GSTZ1 FAHD2B ANKRD35 HSFX3 MFSD6 ELF3 CYP4X1 SLC22A4 PTAFR BDKRB2 CCNB1IP1 TNFRSF11A ANKRD22 IGFBP2 RASGEF1B TMEM51 LACTB2 PRPH ALOX5 KRT23 ASB13 YPEL5 SLC37A2 NDST3 OXA1L MYO16 GMPR2 NR2F1 PEX11G FEZF1 KLF9 HS6ST2 RPL24 RGCC TSPAN1 PYGL MAB21L4 LRRIQ4 COL12A1 ANG AKR1C2 ADAMTS9 RPS20 GRAMD1B LRCH1 CAMK2N1 B4GALT1 MAFF CRYL1 H3C15 PDLIM1 CGREF1 CACNA2D3 SDR42E1 PIM1 VILL PNMA2 CCDC28A C1orf116 PLCD1 SYT17 CKLF-CMTM1 HOXA11 VAMP5 MAOA MAMDC2 ZSWIM4 ACP6 PIERCE2 CEACAM6 SLC6A14 RPL37 SATB2 FZD7 PLCL1 TSKU PLD4 MAGED4 CLCF1 REM2 ARHGAP23 IKZF3 TMEM187 S100A4 GCNT1 SPRR3 KCNIP2 CSGALNACT1 ITPRIPL2 RHD PPP1R3E BRME1 RPL7 MT2A C1GALT1C1L SH3GL3 RPL32 KRT20 ATP6V1B1 KLHL41 BIRC3 ANXA8 NUDT6 HES1 ZNF750 OAF TCEA2 NOX1 AKR1E2 SIX1 CXXC4 TMPRSS4 RNF224 THRSP NIM1K MT1X CREG2 GDPD2 FIBCD1 A2M VWDE HAUS4 CSTA ETV4 RNASE4 RORA C14orf93 SLC16A13 RASGEF1A H3C14 CREB3L1 MTCP1 ATP2C2 INSR RPL12 SLC29A3 IL20RA POC1B MAOB PLLP SMIM5

Column: media-3.xlsx-Sheet2-D538G_unique_genes
Genes (285): ANXA6 C2CD2 AEBP1 SERPINE3 CNTFR SH3TC1 RASGRP1 EDRF1 MYLK3 ACHE ZNF418 PLEKHN1 ZNF816 MYRIP RUSC2 EYS THBS4 PCDHB8 SLC38A3 ZNF492 GRIK1 TP73 RIPOR1 PER1 NRCAM PCDHAC2 LARGE2 RGS17 LPAR5 COL6A1 LINGO3 TRUB1 CD101 RHOBTB3 TMEM221 ARHGEF6 ZNF154 ZNF605 GLDC RAG1 KCTD7 SYT15B CCDC27 KRT16 DOCK3 DMD EID1 ADGRG6 CAVIN1 LRRK2 SPIN4 SLCO5A1 SEMA3D ZNF888 SCIN TTC28 ZNF569 RFESD CEP19 SYNPO C8orf48 NRP1 KCNC1 ZNF449 CPLX1 PKD2L1 ZNF233 TMEM47 DENND2C FAT2 CTSZ TRMT9B LOC105373989 LMNTD2 NCKAP5L EPB41L2 TMEM168 PREX1 NCALD DLEU7 TRAF3IP2 TMEM204 KLC3 ZFP69B RIC3 CDR2L CCDC80 HTR2C PLEKHG5 MNMIP1 ZNF181 RASSF7 LZTS3 COL6A2 TDRD12 ARID3C PLA2G3 SYT15 SLA2 FREM2 HOXD12 MET ZCWPW1 ZNF784 AMIGO3 INTS6L TREH BAG3 WNT5B BRIP1 KIF1A LDB3 SPRN UNC5A P2RX7 MANEA MLANA TDRD5 SLC60A2 SNX18 ZDHHC22 TRIL AFG1L SLIT1 INHBB TMEM164 CCDC81 SLC4A3 RTBDN TBXA2R GPM6B WNT6 OCRL FGFR2 SLC10A5 NPPC LPIN1 FHIP2A ZNF829 ADAMTSL4 NYAP1 RFTN2 FSTL3 MAP1B MSRB3 ANK1 STARD9 MEGF6 TCIRG1 LSG1 SLC47A1 CHST14 SCUBE2 ARHGEF28 SLC17A7 FLRT1 PCDH9 CCDC158 REV3L CD22 UBL3 ANKRD6 POTEI DDHD2 ADAM32 ZBTB21 ZNF235 DEFB126 CYB5D1 B3GNT7 LYG1 PIK3AP1 CCDC117 JAK2 FGFBP2 COL26A1 SCN5A SMG7 AKAP19 KLHL11 STC2 EPHA8 GNG13 HPN NAP1L3 G3BP1 RBM27 RAB37 PRMT2 FLT4 CHRM3 CES3 PRUNE2 LIX1L HSPA1B ABCC9 CEP112 IL7 CLTCL1 ATRNL1 SYNE3 ZNF281 RAB30 PARP3 INPP5F ID4 RGS9BP NBPF12 PHLDB1 TMEM64 NECAB1 CEP104 SLC51A TPM1 ZNF568 KRTAP5-1 SPRYD7 TNNC2 CFAP46 ZNF101 CD160 C6orf163 AMZ1 ANKRD42 GASK1B ARHGEF17 ZNF304 POFUT2 LNX2 SEPTIN11 ZFP14 ZNF234 TENT4B TRAF1 SPAG17 PRKCG VWCE PROZ NPR3 PLAC1 ARC APLN PLEKHG2 CATSPERD GSTM1 SYDE2 SDK2 ZNF532 HCFC2 FAM131B AMPH CA2 PKIA AASS FAIM2 KLF8 PLEKHG4B RBBP5 TLCD2 GVQW3 SLC7A11 SERPINF1 IGSF1 EFNB2 PRX ARSK ZBTB41 TTYH2 EVPLL BFSP2 PCYT1A THBS2 MTMR7 NFIB ATF5 AFF3 NOVA2 ST8SIA1 CHRNA7 FGF18 XKR7 IL17C ERVMER34-1 CYBA TEC

Column: media-3.xlsx-Sheet2-Genome-edited_model_specific_genes
Genes (448): BFSP2 COL23A1 CDH13 SERPINH1 ARHGEF10 VASH1 ESPN LRP12 DOCK10 NCF2 SHISA2 NPIPA8 CTNND2 APOL1 ATP11C MYRIP DEF6 TRIM71 RSAD2 KCNG1 KYNU SPSB4 FMNL2 RASL10B IL15RA SLC30A3 SPART ADCY7 MX1 DOC2A DIRAS1 C1QL4 CES3 SLC2A6 CORO6 EFNB3 CCR1 FHOD1 PLA2G3 TRPV3 RTN4RL1 CARMIL2 KCNQ4 FSCN1 RAB3IL1 HGFAC DHX58 FBXW10B SLC14A1 RNF223 HIP1 GSTM1 SPTBN2 SAMD11 VAV1 NR2E3 NRP1 PAQR4 RND1 CLIP4 CCDC78 ROR2 BID IGSF5 ADRA2B STING1 SMAD9 SLIT1 CFB TMEM38A IGSF9 RAB6B STEAP2 WNT6 SLC4A7 APOBEC3C RASGRP1 CLIP2 TFPI2 RIMS4 IGFBP6 S100A8 FERMT1 ACTR5 IL6R ZBTB8A EIF2AK4 CADM4 HTR6 ITGAM SMKR1 MNX1 MTCL1 MAP7D3 LRG1 KCNJ4 PDIA2 SOCS2 LOC107985729 SPON2 TUB PSTPIP2 JPH1 NOS3 SLITRK6 ZNF480 SEPTIN3 HMOX1 PALLD AJM1 TPM2 BMP7 MMP9 TMEM52 ZNF358 KAT2A KRT17 GULP1 CNTNAP1 TRAF1 GADD45A RAC3 CR2 LIF LCN2 BTG3 UBE2L6 NPIPA1 IFI30 HTR1D DTL ATP2B4 PCOLCE2 PAQR7 PIK3R1 PTK7 NMB TTLL12 SUSD3 LSM14B GYG2 TNNT1 DSTYK MAPK8IP2 INAVA ACRV1 SHANK3 KRTAP5-2 KCNH2 LARP6 LMCD1 EDIL3 MVB12B GLIPR2 CHD5 SH2B2 PREX1 S100A9 E2F7 BUB1B-PAK6 FAT2 SLC7A8 GNAZ IDS CAVIN1 L1CAM DRP2 KRT16 PATL2 PLEKHD1 PLS3 COL16A1 PRIMA1 SPATA22 CDK5R1 PRKAR1B RSPH1 NREP KCNK15 BST2 HHEX IRF9 UHRF1 GLIS2 B4GALNT1 TRAF5 OASL GPNMB FAM161A IL17RD BACH2 FBXO17 THOP1 TMEM169 PTPN12 NRCAM NTSR1 ADORA2A PDE4A HEY2 CA12 SERPINA3 PSMB8 MSL1 CHRNB4 CDC42EP2 PITPNM3 PAK6 GPER1 SYT13 TIMP2 GHR CRABP1 CNTFR PDE4C GDF1 CDSN SORD HSPA6 DDX60 CD22 APLP1 DLGAP3 CERS1 THBD BATF2 RBPMS2 TAP1 DBN1 PLCG1 HRCT1 PGBD5 LOXL2 CALD1 PCNT UFSP1 KCNS3 CBS PANX2 SH2D5 PROCA1 INSYN1 GBP1 UGT1A6 NALF2 FZD2 ZBED1 FUT5 NFIX ZNF154 TGIF2 CGA LMTK1 STUM PARP10 MKX MX2 DPF1 CNGA1 KIAA0408 NPY5R KREMEN2 SLC19A1 HSD3B7 PTK6 LOC105373989 LRFN4 CXXC4 FSCN2 KIF7 HAGHL ARHGEF19 VASH2 PSMB9 AMT PROCR NMU ANKRD30B CATSPERD SLC17A7 SORBS3 SLC25A25 NUSAP1 ZNF462 CAMK1 ENHO SHC3 GTF2F1 SPINK4 CCL5 H2AC7 RASGRP2 OBSCN RHBDF2 IL27RA CSF1 CLDN1 MC1R TET2 FBXO2 ADA FHL1 ZNF773 EPN3 SNTA1 SEMA6A NGEF DAPP1 CEP250 SBK1 ITGA2B PTGR1 FHL3 ASB9 RUMY4 CBX2 FOSL1 ZNF551 TPST2 THRA NDRG4 LKAAEAR1 GBP3 CPEB1 SYT8 HCN4 KCNIP3 CCDC27 ZNF845 ZNF777 SEMA3C SGPP2 FIBCD1 ORC1 NYAP1 CCDC33 ZNF786 RASA3 SLCO5A1 FLNA PPP1R18 TFPI RELB B3GNT8 MLKL COL5A1 GFRA1 REPIN1 GAREM2 POGK FAM156B IFIT2 IFIT3 ARTN RGS2 SULF1 ASPHD1 AP3B2 KCNH3 SHC4 PUS7 NME4 EPHB4 TENT5B MST1 PLXDC2 LACTB NOLC1 PALM3 GAS2L1 PRRG4 ST8SIA4 UGT1A9 NES RCOR2 ARK2C MTSS2 TRAP1 EEF1A2 CHAF1A ITGB1BP2 FBXO27 FCGRT CNIH2 CERCAM RIMS2 BAG3 KLHDC7B NECAB2 OAS2 CD68 AFAP1L2 SLC25A10 APOE UBA7 ITPKA SPRED1 LYL1 TEX14 JPH3 NUMBL F12 CAP2 FOXN1 NOTCH3 RGS17 RAD51 ADAM19 NPEPL1 POM121C IRAK2 PCDH9 SYNM G6PD PARP3 CCDC9B EVPLL CA5B VGF CPT1C PLEKHG5 CDH3 COL9A3 VKORC1L1 PTGER2 ZNF22 HSPA12A LOC101929614 RND2 IGSF9B JAKMIP3 SHFL PALM EIF2AK2 TNFAIP3 THPO ZNF669 PLEKHO1 TNNI2 PIAS4 ZNF74 PIK3R2 BMERB1 CACNA1B STAT1 TMEM47 TDRD5 TRIP6

Column: media-4.xlsx-RIME_Cell_line_Counts_FC5_padj0-Unnamed_0
Genes (1823): EIF4H NUMB MAPK3 PRDX1 ZRANB2 SMARCD2 PRMT1 VDAC3 GPS2 SRSF2 GEMIN2 LDHB VASP DUSP14 IK RBM4B ARL3 NCBP2 LSM3 PUM2 SPR TNPO3 CCDC120 OGDH PIK3C2A KRT24 SERBP1 USP15 CLK3 LUC7L2 KIF21A NMRAL1 UBA1 PYCARD EXOSC7 RBBP6 MYO1C SUMO2 STOM KCTD20 CWC22 UGDH PRP4K RPS23 KRT9 ACIN1 SEPTIN9 H2AB2 YES1 HDGF WDR82 GEMIN7 VAPB ARPC4 RBM12B SPTBN1 ALDH2 PCNP NCOR1 DDX23 EVPL RPS3 PEBP1 RCC1 SNRNP200 MYL6 XRCC6 RAD50 SPOUT1 PADI2 FYCO1 YWHAB GOLGA5 AP2M1 ADGRV1 IPO7 TARDBP ADGB KRT36 TTK PPP1CB ARL6IP4 ORC5 LMAN1 LLGL2 GRB2 SEC23A PMPCA PRKACA SART3 ENAH ESRRA KRT10 FLNB PRPF4 PRCC IMMT RBM10 NCOA2 ZNF704 KLC1 AP2B1 ATP5PO SMARCA5 RPL18 HNRNPM CNTRL VPS35 USP9X ZC3H11A API5 MTDH KRT33B SPIN1 DHX9 ILF2 ANXA6 HDLBP POLR2H PSPC1 ANGEL2 FAU AP3D1 PRPF40A RAVER1 NBAS DRAP1 ESYT1 NOC4L ITGA6 NLRP4 PRPF38A CDC20B MOCS3 DDX46 PGK1 CCDC183 GTPBP2 CTNND1 SECISBP2L S100A8 PRPF6 NAV1 PIAS1 PREB MCM7 MDC1 RNF40 ERBIN KIF23 DNAJA2 PEG3 RSRC2 WDR47 RPL27 CBX3 CWC15 RBM6 DIS3 TUFM VARS1 ARFIP1 SFTPD AKAP9 TNPO1 TOMM70 PRRC2A TRIM25 GPATCH8 NCBP1 HSPB1 GAK QARS1 NEMF CLMN RPS12 SF3B5 CPSF1 GTPBP4 AP1S1 RPS5 AGFG1 SEPTIN8 PKP4 CGN ACTN1 CPAP PIAS4 MRTO4 RPS16 RPA1 RPLP0 TSR1 RAD23B SUGP2 RALY SORCS3 AHR KRT79 SAE1 PPIL2 RPS28 TXNDC17 IGF2BP2 HEATR1 RPS8 VAV3 RBM22 RBM47 SEC31A AQR MYOF DNMT1 GREB1L DCXR MPRIP CAPRIN1 TSLIG3B MYEF2 GANAB VAT1 C1QC RPS18 RBM26 HNRNPA0 ALDH6A1 MSI2 CBLL1 CDYL RPL10 HIP1R AHCYL2 KRT3 YWHAG CLNS1A MYH4 LDHA CCDC137 SEC24B CDC37 TCERG1 SMARCA4 MCCC2 BTBD10 ANXA2 PCNA GIGYF2 NQO1 MNAT1 LRBA DEK PDXK C1R DDRGK1 POLR2I BAZ1B ZC3H4 ORC3 PBXIP1 LDB1 PABPC4 KIF1C AFDN RPS4X ABI1 HNRNPH2 CORO7 INTS1 C4A GRHL2 MIA2 AP1M2 ERH P4HB GSTK1 SAP18 PUM3 ANKRD28 HSP90AA1 TIA1 NUTF2 RPS14 RRM2 PGPEP1 CDKN2AIP PES1 PIR STAG2 DDX18 PFN2 CCNL1 HAL DBN1 BPIFB1 FCHO2 STAM2 DHX36 KPNA4 NANS XRCC1 MAP4 U2SURP GRWD1 RPL22 PDZD11 TRA2B MIB1 IMPDH2 ABCB9 APOBEC3B LARP4 ETF1 YAP1 SART1 CAPN1 ANKRD27 SPTBN2 LMNB1 NFS1 BRAT1 SCAF1 CAPZB BRIX1 ZFYVE9 PITPNB CKAP4 PRPF38B MRPL10 KAT7 ATXN2 PDCD6 VCAM1 ARF4 HYOU1 MYO1B DSTN PTPRK SNRPA1 AHCYL1 CAPZA2 BAALC MMS19 TRIM28 UBXN1 PNO1 TOP2A ATAD2 RBM5 CCAR2 TLK2 HSPE1 TXN SSR4 PICALM ANXA11 EWSR1 KRT17 CCNK EIF3L DDOST KRT6A TARS1 COPE CDC73 AGR2 NOSIP AKAP8 RPS19 SNX27 HGS ASNS DDX1 TCEA1 IARS2 VTN GMPS ALYREF PSMD2 AKT2 ETFB PKNOX2 RPSA WDR43 SEC23B CSTB MAPKAPK2 PRDX2 WASL ISOC1 KTN1 SF3B6 CHLSN DDB1 PHGDH TUBB4B GLYR1 RPA2 UFC1 DCLRE1A DIDO1 NSA2 GDI2 NXF1 CDK13 ABCF2 WTAP RPL13 RAE1 DYRK2 EIF3I MMAB LANCL1 SORD G3BP2 ALDOA NHSL1 SNRPA USP39 ECPAS STARD10 WASHC2A PGR VSX2 HPGD MYH9 MRPL28 LARS1 ALDOC RRP9 PARP1 CDK2AP1 ACTR2 HNRNPR RPS6 PSMD13 GEMIN4 MEX3A IWS1 TRA2A RPS27 TATDN1 LARP4B RCL1 INTS9 FAM50A XPOT HNRNPH1 LRPPRC CORO1B LSM12 QKI AGAP2 IPO9 MT-CO2 UBAP2L RPS13 FXR1 UTP18 KIF2C ZNF207 EIF3D CCDC88C CROCC BOLA2 HARS1 MACO1 GATAD2B GAPDH RPL35 ACTBL2 MEMO1 PDCD4 TGM3 SNRPD1 TALDO1 MKI67 RPL23A ACLY SUPT6H CAT DDX49 POLR2A GFPT1 PARN PKP3 NCBP3 NUDT21 GSDMA CKMT1A PEF1 GIPC1 YTHDF2 XPR1 FTSJ3 HNRNPUL1 HADHB DHX40 UBE2M MEPCE HNRNPA2B1 CIRBP CSNK1D GLO1 INF2 NCKAP1 VCL AP2S1 PCM1 ESR1 EPS15 TES SREK1 DCP1B NUDT16L1 MSI1 KMT2D DUSP23 YWHAE EXOC1 IBTK FASN NUFIP2 GTF2E2 TUBB NCKAP5L RPL38 DDX27 PRPF19 TPR SDAD1 ZBTB9 STARD3 ESD EIF3G HEATR3 DNAJB1 SCAF8 WDR46 DDX55 CLCC1 ADK ZNF385A RAMAC HNRNPUL2 NELFB S100A16 TBL1XR1 EIF4A2 NKAP SNRPD2 CAMSAP3 KIF3A NCOA5 SRRM2 FYTTD1 DLD HNRNPDL AZGP1 PAPSS2 PAK4 EIF4B RPS24 NPM1 SERPINB12 COPB1 GLRX3 H4C1 EIF5 VDAC1 GOLGA2 PPP1R8 SMC3 PSMD14 SEC22B LYPLAL1 WDR33 PPP1CC ZMYM3 EIF6 ASS1 ARF6 COL11A1 PTBP3 RPL11 CPEB4 PQBP1 STEEP1 C11orf98 SF3B1 NAP1L4 FADD HSPA5 EPS8L1 CLTC PPIL4 MARF1 SEH1L WDR3 RACK1 KRT2 EIF2S3 CNN3 EXOSC2 SEPTIN7 AKAP8L DDX39B MED14 SRSF1 MTHFD1 PPL COL6A3 ZNF318 SUMO1 KRT19 PSMB3 PNN PPP1CA RPS10 THBS1 ACTR3 EIF3H THOC6 C1orf35 ACAA1 FXYD3 MSH6 NKRF SNW1 KCMF1 HNRNPA1 KHDRBS1 HDAC2 CRIP2 TRAP1 NTPCR SPECC1 TLE3 DAG1 VPS18 TSPYL1 ATP6V1A SMARCC2 GRSF1 CCDC86 STRAP RANBP2 ZMIZ1 ITSN2 TAGLN2 PMM2 NOP56 APC NOP16 RTF1 NEBL DDX56 SEC24A VPS33A ZNF703 SF3A2 USO1 FTO SRI NECTIN4 RPL35A USP8 OFD1 PDAP1 SRRT TFG RPL12 KRT80 PUF60 EDC3 TCP1 PATJ PPP1R12A KIF5B PPHLN1 CPSF3 THRAP3 KRT23 ALB RBMXL1 TOR1AIP1 PRRC2C TNPO2 PML MED1 ACOX1 KDM1A USP10 PDCD11 ACTN3 LASP1 ZGPAT CDK12 CHGB SKIC8 RBM4 RPL9 DIP2B TSLIG3A PLS1 RSF1 UBE2I MYL11 RBBP7 TGM1 HP1BP3 PRDX6 DNM1L COPA APOE NOP9 RNPC3 ZC3H13 PRDX5 TMA7 BZW1 DDX24 GAN PFN1 PTPN23 SF3B3 BUD31 HIPK1 ELAC2 YTHDF3 YTHDF1 NONO NR2F2 VDAC2 ZCRB1 PXN KRT14 SYMPK SNRPD3 AASDHPPT SELENOH ALDH18A1 MIA3 EPS8 RRP12 PGD STAT3 HOXC6 NEK9 DYNLL2 FUBP1 ATP6V0D1 VIRMA DHX8 PA2G4 RPRD2 RPS21 SMN1 HNRNPH3 SKP1 UPF1 CLU TPI1 CTNNA1 MYO9A TBCB PPIA ATP1A1 NSUN2 RTRAF COMMD9 PSMD10 NHERF1 SFPQ C3orf38 ZC3H14 SBNO2 SPAG9 MAT2A HSPA1B PLEC NACC1 NFIB GSE1 BRCA2 BTF3 AFG3L2 MPG ACTL6A ADNP RPL13A DPYSL3 IGFBP5 EEF1A2 SSB PPP2R1A PPP4R3A PSMD9 GATA3 LSR PRPF3 SRSF7 A2M DDX39A CEBPZ IRX5 PIAS3 MCM5 APTX TMEM237 EP300 SRSF10 CBX5 FKBP3 RPL22L1 RTCA ANAPC1 SHOC2 CUL3 AKAP1 IDH2 CLIC3 BLVRB HEXIM1 NOP58 CLPB PTBP1 EHMT1 RPS17 TKT LSM4 SNRPF XTBD1 LUC7L PPA2 CDC16 SRC IPO5 PPP1R13L GCN1 SNRNP40 MRPL45 NKTR NMT1 PSMC2 NUCLEOLIN GLUL CPSF7 HMBS MIDEAS DBR1 SRSF5 KRT82 AIP TP53 HMGB3 TAF3 SMAD2 CCT2 RBM19 NOM1 NUMA1 BCLAF1 RBM3 VPS29 PKP1 TJAP1 KRT84 SF1 RALBP1 SMARCE1 GPATCH1 SND1 EPS8L2 CSTF2 DNAJC7 RBM17 HGH1 STUB1 AFG2A MYO6 HNRNPAB SIN3B UBTF CPSF4 UEVLD ABCF1 RIPK2 WASHC4 RBM15B CASC3 TPD52L2 MTA2 ATG2A LGALS7 PCYT1A WDHD1 FH GALK1 PRKAG1 RNF114 RAVER2 DDX10 RPL6 CEP131 KRT6B CDH1 BRD9 TSNAX TMEM205 PGRMC2 LSM14B STAM GNAI3 RPL24 DCPH1 EEA1 ANXA7 HNRNPK TJP2 BRD2 PSMB7 SF3A1 PSMA1 RPF2 ITCH CCT6A HDAC1 GOLGA3 ACTN4 RPS3A RSU1 XPO5 UQCRC1 RPN2 RPS26 DBT RPL31 UBR4 ATP2A2 SCAF4 TPM4 COMT KPNA2 EIF2S2 TEX10 SCAI PDHA1 WDR5 ENPP6 ALK DDX54 SNRPB2 LGALS3 KLF16 PDS5A WASHC5 PTBP2 POLR1E FBXL18 BUB3 TRIM24 SPECC1L PRPF40B TBK1 PRPF31 BZW2 CMAS PFDN4 RBM39 SEPTIN2 RPL29 PDCD7 ZFYVE16 POLDIP3 TECR SCP2 AHNAK TUBB6 RNH1 GARS1 RBM15 SUMO4 ATP6V1C1 UQCRC2 HIP1 STRBP CNOT1 TLE1 TRAF2 ARPC1B CMPK1 HNRNPC LYPLA2 TRIR OAT ASAP2 PAK1IP1 RRM1 TBC1D31 PTPA DUSP3 C3 BCAR1 PUM1 UHRF1 ZNF830 RBBP8NL MLF2 DSC2 PGAM5 KRT77 KHDRBS3 TFRC U2AF2 HSPD1 TRMT112 TRPS1 TRIM3 FEN1 RBM12 HBB AUTS2 SYNE2 PEG10 ZFR CHTOP NEDD9 RPS15A RO60 ATXN2L KRT15 SAFB ADIRF KRT78 SBDS RPL23 AP2A2 POLR2C SRFBP1 MYH10 ELAVL1 TOP1 APOC3 PPAN DARS1 PNKP SEPTIN11 DAZAP1 RARS1 PDK3 ZNF346 PURB KRT16 NAT10 RBPMS COPG1 COPZ1 RPL10A XRN2 TCF20 SOD3 MAPK14 SLC75A1 PTGES3 RBM28 LMNB2 MGST3 RPL27A EMG1 RPL7 STAT1 LENG8 SLTM ZFHX3 PSMB5 NMD3 RAPGEF2 PHF5A DCAF13 MIS18BP1 SF3B4 XPO7 EIF4E GOLGA1 CFL1 VPS13C FMR1 SRSF9 SRRM1 SPEN FDFT1 KRT18 CASS4 MCM3 RESF1 MAZ PARK7 HACD3 GNL3 ARID1A AHNAK2 ZNF217 GOLGB1 CTR9 H1-10 S100A10 SCYL2 EIF5A RRP1 ENO1 MPHOSPH8 GSTM3 FUBP3 SH3GLB2 LMX1B AK1 PRKCH GEMIN8 CCDC47 SMYD3 MLLT10 ABHD14B PYCR1 RPL34 BAG3 AP1B1 AP2A1 SMC1A CRABP2 DNPEP DLGAP5 GET3 SF3B2 RC3H1 VCP ECHS1 TJP3 GTF3C4 KHDC4 TP53BP2 ARGLU1 CEP68 RXRA CTSD DDX47 CRAT EPN1 H1-5 SLC25A44 HINT1 TJP1 MBNL1 CPNE3 LRRC41 FUS JUP GEMIN6 ALDH4A1 IRF2BP2 CFAP91 HBA1 RTCB PKM EIF3E SUB1 CAND1 HNRNPU NCCRP1 MYO18A SEC24C HSPA8 LMNA S100A11 ADSS2 NUBP2 SUMO3 PRR3 DHX29 BCL6 HRG PCBP2 GTF2B ARF5 PHKA1 EPS15L1 EEF1B2 TRAF4 SMS BYSL G6PD IPO4 SAMHD1 PPP4R3B CCT3 SUGP1 FAF2 TLK1 HNRNPA3 YWHAQ YWHAZ ZNF326 USP5 PLPBP APEX1 SLIRP RAD54L2 PDIA3 CRNKL1 STAU1 DBNL FAM168A CEP290 SCAF11 PKMYT1 RPL7A SMU1 ACAP2 HSPA4 STOML2 DNAJC8 DKC1 TRRAP PDLIM7 DNTTIP1 TFAP2C LEO1 RPS29 RBFOX2 TRIP13 NR2F6 CD2BP2 RRBP1 TAF2 KRT72 PNISR TDRD3 RPL28 MYH14 ZBTB47 PIN1 MACF1 ANP32A RARA MOV10 F5 CLP1 DDX50 PSME2 RUNX1 SEMG1 RPS2 NUP107 BCKDHA PHB1 SARNP DDX41 MYH3 RNMT SAR1A AHCY PFDN5 MTREX EPPK1 KDM5B LLPH RPS27L DNAJC17 FN1 CCDC9 SAFB2 KDM6A TTN PSMB1 DPY30 RRM2B KPNB1 PLRG1 STAU2 NR2C2 ATP5F1A HSD17B4 RRS1 DDX5 ARCN1 ITGB4 POF1B RPLP2 NELFA ARRB1 NME1 RPL37A NUP93 GPRC5C CCT7 ZCCHC17 PTPN13 TASOR THOC5 RUVBL1 FARP1 TDP2 RP9 SCRIB BOP1 EIF3B XAB2 CLINT1 LIG3 ATP5F1B FAM120C CLIC1 RUVBL2 RPL3 RRP1B PRPF8 CUL9 PAWR EEF1D NIFK IRF2BPL ILF3 DDX3X CPSF2 WDR12 TOM1L2 DSP HSP90AB1 RPL21 SET TAX1BP1 ERLIN2 SRSF3 MAPRE1 FKBP15 UNC45A NPLOC4 NOC3L S100A6 HOOK3 PSMA3 PPIH AAK1 WWP1 POLR2B IQGAP1 EIF4G1 SMNDC1 CASP14 MCM6 AHSA1 PLG BCAS2 HMGB1 SLC4A5 RCC2 ZNF394 BAZ2A G3BP1 S100A9 SEC16A AP1G2 ARPC1A ANP32E HMCES PAICS WDR36 S100P TPM1 RPS25 SRP14 RPL14 BHLHE41 GSN NAP1L1 PPM1G SLC4A2 OLA1 EDF1 VAPA LIMA1 RNF214 PAXIP1 MCM2 EMD KRT1 WRNIP1 H2AC21 EIF2S1 SRSF11 PCF11 RAB14 RAB7A ESRP2 AGO1 SMAD4 EEF1G PPP1R21 CCT4 GBE1 FLAD1 PCBP1 AARS1 POLR2E COIL CTTN GREB1 NVL PPFIA1 CYC1 LRRFIP1 U2AF1 PBX1 DHRS2 MDH2 LSM14A ACOX3 NUDC SUPT4H1 PSMA6 WBP4 RTF2 F2 EIF4G2 MRPL44 PPIG SNRNP27 ACACA PSMA5 UTP14A RNF20 DCP1A KRT5 ZNF185 SSU72 CCNT1 CDC40 GOLGA4 CSTF2T UBR7 TAF15 CPNE1 MBNL3 KIFC1 PURA RSL1D1 EDC4 CACYBP CRIP1 PHKB RNPS1 TCOF1 NEURL4 DSC1 CSNK1A1 PHB2 EIF3F HADHA PSMB4 ARPC2 HNRNPLL EPM2AIP1 DDX6 ARAF PM20D2 SNRPE AURKA CREBRF CP CSTF3 MFAP1 CFB PLEKHA6 HNRNPF THOC2 DHX38 RAB6A PDCD6IP ASH2L METTL16 PSMC1 AP1M1 NGDN DROSHA CDC42BPA OSTF1 GPI ARFGAP2 NACA2 PPIL1 NIPBL TEX13C CUL4B RBM14 EZR CPSF6 MACROH2A2 PLEKHA5 ESRP1 PATL1 AMER1 G2E3 FXR2 SERPINB4 HK1 ANXA1 RPS20 ABHD11 LUC7L3 SSRP1 PSMB6 CCDC93 ANXA5 HMGA1 NT5C2 USP7 SMCHD1 WDR1 DNAJB4 CCAR1 APOB ZYX NFIX MCM4 PRDX3 EIF3A KARS1 CKB CNOT12 EFTUD2 DSG1 EIF2AK2 PSMD5 PLAA EEF2 JPT2 KRT34 CIZ1 BLVRA ADAR NRIP1 NPEPL1 LSM7 PDS5B CDK1 EXOSC4 TPM3 SNRNP70 RAN XPO1 DNAJA1 PPP4R2 AGO2 PSMC4 NOLC1 CNN2 SUPT16H RPL4 PPP1R10 CORO1C CLTA LARP7 PIN4 WIZ CSTF1 DHX30 PYGB PPFIA3 COL12A1 DLG5 BANF1 PHPT1 PKP2 MYBBP1A PRKAR2A NEDD8 TRIM56 DDX42 RBMX SPATA20 NOS1AP ALDH16A1 SACK1H CFAP20 DDX20 RPL5 SERPINH1 SNRNP35 ITIH1 ARID3A ARHGEF2 HSD17B10 UBE2L3 ECH1 RBM45 NUP160 CRYBG1 PABPC1 INTS6 RXRB RPL15 RPL19 RPN1 MAPK1 DDX21 C5 CTBP1 PPP6R3 OLFML3 NSUN5 CNOT2 RPS15 GEMIN5 TNFRSF19 ATP5F1D ZNF638 OGT CMBL RAI14 DERPC ZC3H18 SLC3A2 KRT8 TRIP6 ARPC3 PAIP1 DYNC1H1 LRRC59 EHMT2 PKD1L3 NCOA6 FIP1L1 MCTS1 RBM8A RPL32 TSLIG2 SF3A3 NLE1 HNRNPL DDX17 TMPO TIAL1 EBNA1BP2 HMGB2 CDC42 EIF4A3 DCD ARG1 LSM6 DYNLL1 RPL36 BAZ1A UBL4A SQSTM1 RECQL TLN1 KIDINS220 CSE1L CHUK KRT85 RDX SYNCRIP IARS1 SLC27A4 EFHD1 MSN SPTAN1 CCDC22 CALM3 HSP90B1 THUMPD1 H1-0 FARSB CSNK2A1 MISP COPB2 RPL7L1 CDC5L RPA3 PRKDC PABPN1 AGPS UTRN SRSF6 SNRPC GJA1 TTLL7 NCOA3 MCRIP2 SMG6 CALD1 MEI1 CHD4 PSMA2 MSH2 CSDE1 ACP1 FCGRT NCOR2 DCAF7 RBM25 VEZF1 PARP9 HLTF IGSF3 PAF1 DSG2 BCKDHB LGALS8 KRT7 SLK ILKAP MACROH2A1 FLOT1 XRCC5 PCIF1 RAB1B PDLIM1 FKBP4 CHERP FAM120A RPL30 SNU13 ZC3HAV1 CEBPB PPWD1 FOXA1 RTN4 PPIE VPS16 EIF4A1 EP400 LPP SRSF4 OTUD6B RPS9 KDM2A PPA1 HSPA9 AP1G1 TENT2 TUBB4A ITIH2 TLE2 PON1 RAB10 GTF2I ACO2 NOP2 LONP2 RPL8 NUDT5 FBP1 RPS7 EPRS1 SGTA HNRNPD TELO2 RBM27 UTP20 ZNF281 FBL RBM7 CSRP1 RPRD1B KHSRP CBX1 ACTR1A CTBP2 ERBB2 PCMT1 ANP32B RSRC1 CDK9 HCFC1 UBR5 RBM42 RPS11 TRIM33 WBP11 TMED10 SERPINB11 TFIP11 CTNNB1 DHX15 ANXA3 LGALS1 KRT13 RBM33 DHX16 OAS3 RPL17 VIM TP53BP1 LARP1 LMCD1 CAPN15 HDHD5 YTHDC1 GAPVD1 CELF1 FLNA HSPA4L KRT4 CYFIP1 MATR3 CCDC6 PAPSS1 CROCC2 FLG2 NELFE RREB1 PDE4DIP TNS3 SLC7A5 ZMYND8 RPLP1 CLK4 YBX1 HSBP1 SON YLPM1 SUPT5H RPL18A
